Paper: PMC13613898 (part 1 of 2)
Source: Rummagene, which extracts columns of genes from supplementary tables. Genes are given as human symbols even where the study used another organism, and not in the table's order.

Column: ao6c04956_si_002.xlsx-Table_S1-Table_S1_Bap-related_targets
Genes (364): ABCA1 ABO ACACA ACACB ACOT1 ACOT13 ACOT2 ACOT7 ACOT9 ACOX1 ACOX3 ACSS2 ACTL6A ADAMTS1 ADAMTS12 ADAMTS13 ADAMTS4 ADAMTS5 ADAMTS7 AHSG AKAP12 AKAP8L ALDOA ANP32B AP2A1 APEX2 APOA1 ARAF ARFGEF1 ARFGEF2 ARSA ASF1A ATG4A ATM ATP5MC3 ATP6V1A AURKA AURKB B4GALT1 BCL11A BCL7A BRCC3 BRSK2 C1R C1S CAND1 CCKAR CCKBR CCNA2 CDC14A CDKL2 CDKN2A CHD9 CHM CHUK CLEC6A CLEC7A CLTA CNDP2 COASY COL5A2 CORO1A CPA3 CRYAB CTDSP1 CTRB1 CTRB2 CTSA CXCL8 CXCR1 CYB5B CYP2E1 CYP2S1 DBF4 DCLRE1A DCTPP1 DDB1 DDR1 DHX9 DKC1 DNAJA1 DNAJA2 DNAJA3 DYNC1LI1 EDAR EDNRA EEF1A1 EEF1A2 EGR1 EIF3E ENPEP EPHA1 EPHA10 EPHA2 EPHA3 EPHA4 EPHA5 EPHA6 EPHA7 EPHA8 ERAP1 ESR1 ESR2 F13A1 FABP4 FABP5 FCGR2A FCGR3B FLNA GABARAPL1 GABARAPL2 GABRA1 GABRA2 GABRA3 GABRA4 GABRA5 GABRA6 GABRB1 GABRB2 GABRB3 GABRD GABRR1 GABRR2 GAR1 GLA GOLGA2 GOLGA3 GOT1L1 GOT2 GPR162 GPRC5A GPRC5B GPRC6A GRAMD1A GRIA1 GYPA GZMA H2BC1 H4C6 HACD3 HADH HAVCR2 HBG1 HELLS HEXA HEXB HEXIM1 HGF HIBCH HIGD1A HK1 HLA-DRB1 HMGCR HNF4A HNF4G HNRNPAB HNRNPU HSPA14 HSPA1B HSPA1L HSPA2 HSPA4L HSPA5 HSPA6 HSPA8 HSPA9 HTR3A HTRA1 IFNA2 IFNA7 IFT172 IGF2 IL17RA IL18RAP IL1R1 IL37 INHBA INO80 INPP5A INS ITGA1 ITGA2B ITGA7 ITGAL ITPKA KATNAL2 KCNA1 KCNA10 KCNA4 KCNA5 KCNA6 KCNC2 KCNC3 KCNH7 KCNIP2 KCNIP4 KIF4A KIR2DL1 KLRC1 LAMA1 LAMP1 LDHA LILRB4 LIN28A LIN28B LIPA LMNA LSM14A LTA4H LTF MAN2B1 MANBA MAOA MASP2 MEP1A MEP1B MGAT5B MMP2 MNAT1 MOGS MRE11 MS4A1 MSR1 MYH9 MYL2 NAA10 NDUFS6 NDUFV3 NEK1 NEK10 NEK11 NEK2 NEK3 NEK4 NEK5 NEK6 NEK7 NEK8 NEK9 NHERF2 NHP2 NME1 NME2 NOP10 NPPA NPR1 NPR3 NR2F2 NR4A2 NR4A3 NR5A1 NR5A2 NR6A1 NTRK1 OLR1 OSGEPL1 OTUD5 PABPC1 PABPC4 PAIP1 PAN3 PARN PCYT1A PDE2A PDGFA PDGFRA PDHA1 PDHA2 PDS5A PDYN PEF1 PF4V1 PFKM PGA5 PHPT1 PLA2G2A PLA2G3 PLAA PLAAT2 PLAAT3 PLAAT4 PLAAT5 PLAT PLAU PLEKHA1 PLEKHA7 PLG PNN POLQ POLR1A POLR2A POLR3A PON1 PON2 PPIA PPP3CA PRDX1 PRKCA PRPF40A PSAP PSD PYCARD PYDC1 RAD51 RALA RGMA RNASE1 RNPEPL1 RORA RPA1 RPA3 S100A8 SEC16A SEC23A SEPTIN9 SERPINB12 SET SH2B1 SHC1 SHISA9 SKP2 SLC1A4 SLC33A1 SLC67A1 SLCO1A2 SMARCA2 SMARCA4 SNCA SNRPA SNRPA1 SPECC1L SSU72 ST3GAL4 STT3A STXBP1 SUCLA2 TACR2 TAF1B TAOK3 TBCA TCEA1 TENT4A TENT4B TET1 TFAM TGFBR1 THRA THRB TIMP1 TIMP2 TNF TNFSF13 TRPA1 UBASH3B UBE4A UNC119 USP6 VAPB WEE1 XPA YBX1 YBX3 YIF1A YIPF5

Column: ao6c04956_si_002.xlsx-Table_S2-Unnamed_1
Genes (612): AAK1 ABHD16B ABR ABTB3 ACTR6 ACTRT3 ADISSP ADPRM AGAP6 AGTRAP AK3 AKAP11 AKIRIN2 ALDH3B1 ALOX15B ANKRD16 ANKRD22 ANKRD9 ANXA2R AP3M2 APH1B APIP APMAP APOBEC3D AQP6 ARID3A ARL8A ARMC1 ARMC7 ARPIN ARPP19 ART5 ASCL2 ASF1A ATF7IP2 ATOSB ATP8B4 AZU1 B3GNT8 B3GNT9 B4GALT5 BDH2 BPGM BPIFB1 BRI3 BRIX1 BTG3 BTLA C11orf86 C1QTNF2 C1RL C1orf226 C1orf50 C20orf173 C21orf91 C3orf52 C5orf63 CABP7 CAPN8 CAPNS2 CAPRIN2 CARF CCDC149 CCDC154 CCDC71L CCDC90B CCM2L CD151 CD177 CD48 CD93 CDC14A CDC42EP3 CDCA8 CDH16 CDX4 CEACAM4 CEACAM8 CEBPZOS CENPL CEP68 CERCAM CFAP107 CHAC2 CHIC1 CHPF CHRDL2 CHST13 CIDEA CIMAP1B CKS1B CLDN20 CLEC12B CLEC1B CLEC2D CLEC4E CLNS1A CMC2 CMTM3 CNOT7 COL16A1 COMTD1 COX8C CPAP CRISP3 CRNN CRTAC1 CRTAM CRYBB2 CUEDC1 CWF19L2 DAPL1 DCAF13 DCAF16 DCAF4 DCTN6 DCUN1D5 DDN DDX18 DEFA4 DEFB124 DENND4C DGKE DHRS12 DKKL1 DNAJC1 DNAJC27 DNASE1L1 DNPEP DOK1 DOK3 DORIP1 DUSP5 DYNLT2B EBI3 ECHDC2 ECHDC3 EIF3H EIF5A2 ELAC1 ELL3 ELOVL3 EMILIN2 EML5 EPDR1 EVI5L EVL EXOSC4 FAABTP FAIM2 FAM110B FAM149A FAM169A FAM209B FASTKD4 FBXL19 FBXO21 FBXO27 FBXO5 FCER1G FCHSD2 FHIP2A FICD FIRRM FKBP9 FNDC8 FREY1 FZD5 GAB2 GDPD1 GEMIN8 GEN1 GIMAP2 GIMAP7 GINS4 GLTPD2 GNA15 GOLGA8A GOT1 GPALPP1 GPATCH11 GPATCH8 GPR171 GPR174 GPR18 GPR183 GPR22 GPRC5C GTF2A2 GTPBP10 GTPBP4 GTPBP8 GZMK HAPLN2 HAUS3 HBP1 HELQ HEMK2 HIGD1B HK3 HMMR HOOK1 HOXC8 HSDL1 HSF4 HSPB7 HYKK IAH1 IDNK IER5L IFI27L2 IKZF3 IL4I1 INTS7 IRAK3 ITFG2 ITGAD ITGB3BP IWS1 JOSD1 KBTBD4 KCNK16 KCNK7 KDM7A KHK KIAA0930 KIAA1143 KIF3C KLF2 KLHL13 KLHL27 KLHL42 KLK14 KPNA5 KRT32 KRT79 KRT82 LAIR2 LARP4 LBH LCN12 LEPROTL1 LETMD1 LHFPL2 LIMD1 LRP3 LRRC36 LRRC42 LRRC69 LRRC71 LRRC73 LRRC74BNL LSM5 LSMEM1 LUC7L LY9 LYRM2 LYRM9 MAK16 MAP6D1 MAP7D1 MAP9 MAPDA MARCO MARK4 MARVELD1 MBOAT1 MBOAT2 MCEMP1 MCM2 MDK MED7 MEIG1 METTL14 METTL21C MICAL2 MIS18A MLANA MLLT1 MORC4 MPHOSPH10 MPHOSPH8 MPND MROH6 MRPL1 MRPL13 MRPL32 MRPL45 MRPL47 MRPL50 MRPS10 MRPS30 MRPS31 MRPS33 MRPS35 MS4A7 MTARC1 MTFP1 MTMR11 MTMR3 MTRF1 MXD3 MYCT1 MYL12A MYNN NACA2 NACC2 NBPF20 NCEH1 NEK10 NFATC2IP NFATC3 NFX1 NHSL1 NICOL1 NMT2 NOL8 NOTUM NPBWR2 NPW NR2C1 NR2F6 NR6A1 NSG1 NT5DC4 NUAK1 NUDCD1 NUDCD2 NUDT16 NUF2 NUP37 NUP43 OAF OCIAD2 ODAM OLA1 OLAH OLFML2A OR2B3 OSBPL1A OSCAR OSGEPL1 OTUD3 OXNAD1 P2RY10 P2RY8 PAQR3 PAQR4 PAQR9 PARM1 PCDHGA9 PCID2 PCMTD2 PCYT1B PDCD2L PDCD4 PDGFRL PDLIM2 PEAR1 PF4V1 PFKFB2 PFKFB4 PGLYRP1 PGM5 PHLDA3 PHOSPHO2 PHYHD1 PIK3IP1 PITPNM1 PLA2G4F PLBD1 PLBD2 PLEKHA1 PLEKHA3 PLEKHA5 PLEKHN1 POLR1F POLR2D POT1 PPP1R26 PPP1R3E PPP4R1 PRLH PROZ PRRC1 PRSS27 PSTPIP2 PTGR1 PTGR3 PTPMT1 PTPRH PUS7L PVR PYHIN1 QSOX1 R3HDM1 RAB11FIP3 RAB13 RAB30 RAB3D RAB5C RABEPK RAD1 RAD51AP1 RALGPS2 RASAL1 RASGRP4 RBM19 RBMS2 RBMX2 RENBP RLIG1 RLN1 RLN2 RNF115 RNF130 RNF144B RNF175 RPAIN RPP30 RPRML RRAGD RSPH6A RUFY3 RWDD2B S100A2 SACK1D SACK1E SAPCD2 SAV1 SBSN SCAND1 SCGB3A1 SDAD1 SDC3 SEC14L4 SECTM1 SEH1L SEL1L3 SERTAD2 SETD6 SH2D5 SH3BP1 SIDT1 SIGLEC10 SIKE1 SIRPD SKAP1 SKIC3 SKIC8 SLAMF7 SLC22A14 SLC22A15 SLC23A1 SLC25A33 SLC25A34 SLC25A36 SLC26A11 SLC28A3 SLC35G2 SLC39A11 SLC41A2 SLC5A9 SLC7A6 SLC9B2 SLC9D1 SMC2 SMIM3 SNX21 SNX33 SPAG11A SPCS2 SPEF1 SS18 ST6GAL1 STARD10 STK17A STK32B STK38 SUPV3L1 SYCE3 SYT5 SYTL2 TAF11 TAF1A TAF9B TAS2R10 TBC1D14 TBC1D2 TBC1D28 TBC1D4 TC2N TCF7 TDRD6 TDRKH TEX35 THAP2 THNSL1 TIGD5 TIMM10B TIMM8B TLX1 TM6SF1 TMC4 TMC5 TMC6 TMCC2 TMEM106C TMEM144 TMEM170A TMEM184B TMEM190 TMEM245 TMEM255B TMEM38A TMEM45A TMEM50B TMEM59L TMEM63B TOP6BL TPRG1 TRA2A TRAF3IP3 TRAF5 TRIM13 TRIM52 TRIM68 TSACC TSGA10 TSPAN4 TSSK6 TTC27 TTC36 TTF1 TTLL7 TTYH3 TXLNG UBALD1 UBTD1 UBXN2A UHRF2 UNC93B1 USP13 USP37 UTP14A VNN1 VSIG10L VSIG2 VSIG4 VSTM1 VSTM2L WDR59 XCL1 XPO4 ZBED11 ZBED8L ZBTB47 ZBTB7B ZBTB9 ZC3H15 ZCCHC24 ZCCHC4 ZFAND3 ZFP3 ZFP30 ZFP90 ZIK1 ZKSCAN1 ZMYM6 ZNF10 ZNF134 ZNF136 ZNF14 ZNF19 ZNF253 ZNF260 ZNF268 ZNF280B ZNF286A ZNF331 ZNF33B ZNF347 ZNF383 ZNF385A ZNF426 ZNF467 ZNF473 ZNF512 ZNF514 ZNF527 ZNF540 ZNF551 ZNF566 ZNF567 ZNF568 ZNF571 ZNF610 ZNF678 ZNF681 ZNF697 ZNF7 ZNF709 ZNF75A ZNF789 ZNF879 ZNF91 ZNHIT6 ZNRF1 ZRANB2 ZSCAN32 ZSWIM5 ZYX

Column: ao6c04956_si_002.xlsx-Table_S2-Unnamed_3
Genes (994): ABAT ABCA13 ABCB1 ABCC2 ABCD1 ABCD2 ABCG4 ABLIM1 ABTB2 ACE ACHE ACSS2 ACTC1 ACTN4 ACY1 ADAMTS10 ADAMTSL2 ADD3 ADORA3 AGK AGMAT AGPAT2 AHI1 AHRR AHSP AIFM1 AIRE AKR1B1 AKR1C3 AKT3 ALAS2 ALDH18A1 ALDH3A2 ALDH4A1 ALG5 AMIGO1 AMMECR1 AMPD3 ANAPC5 ANGPTL4 ANK1 ANKRD36 ANKS1A ANO10 AP1B1 AP1S1 AP4S1 APCDD1 APEX1 APOBEC2 APPL1 AQR ARG1 ARHGEF10 ARHGEF11 ARHGEF7 ARL4C ARNT2 ARV1 ASGR1 ASGR2 ASPH ASTE1 ATM ATP1B1 ATP7B ATP8A1 ATXN1L AZIN2 B4GALNT4 BAG2 BANK1 BBS4 BBS5 BBS9 BCL11A BCL2L2 BCL7A BCORL1 BDKRB1 BICD1 BMP2 BOLA2 BRSK1 BTN3A2 BTNL2 BUB3 C12orf57 C3AR1 CACNA1E CACNB2 CACYBP CALR3 CAMK4 CAMKK2 CAMP CASD1 CASP6 CATSPER1 CBLB CBS CBX4 CBX8 CCDC170 CCDC50 CCDC66 CCDC7 CCDC91 CCND2 CCR5 CCR7 CCR9 CCSER2 CCT2 CCT4 CCT7 CCT8 CD163 CD1C CD200R1 CD226 CD27 CD28 CD300C CD3D CD3G CD63 CD83 CD8A CDH5 CDK5R1 CDKN2B CDKN3 CDRT15L2 CEACAM6 CEBPA CEBPE CENPK CEP128 CEP78 CEP95 CEPT1 CFDP1 CHD1L CHD6 CHGA CHIT1 CHMP7 CHPF2 CKAP4 CLCN1 CLEC2B CLEC5A CLOCK CLSTN3 CLTCL1 CNNM2 CNNM3 CNNM4 CNOT4 CNR2 CNST CNTRL COBLL1 COL17A1 COL25A1 COL4A4 COLGALT1 CORO1C COX11 COX20 COXFA4 CPLX2 CPM CPXM1 CR1 CRABP2 CRAT CRIPT CRLF1 CRYBB3 CRYGS CSF2RA CSRP3 CST1 CSTA CTF1 CTSD CUL1 CUX2 CXCL16 CXCR6 CYB5B CYBRD1 CYFIP1 CYP1B1 CYP20A1 CYP2U1 DAAM1 DAO DBH DCBLD2 DCLRE1C DDHD1 DDX11 DDX17 DDX27 DDX50 DEFA5 DENND1A DEPDC7 DET1 DHH DIMT1 DIO3 DIS3L2 DLGAP3 DNAJA3 DNAJB1 DNAJB4 DNASE2 DOCK10 DOCK4 DPF1 DPP4 DSC1 DSC2 DSEL DTYMK DUT DYNC2H1 DYNC2LI1 DYRK2 DYSF EAPP EARS2 EBF1 ECE1 EDAR EFHD2 EFNA3 EGFL7 EIF2B3 EIF4B ELANE ELP3 EML6 EN1 EOMES EPAS1 EPB41L2 EPHA4 EPM2AIP1 EPN1 EPO EPOR ERAP2 ERG ERGIC1 ESPN ESYT2 ETS1 ETV2 EVPL EVPLL EVX1 EXOC4 EXOSC7 EXOSC8 EXTL3 F5 FAM107B FAM111A FAM3B FAM3C FANCM FARSB FBL FBXO32 FCAR FCER1A FCF1 FCRL3 FECH FFAR1 FFAR4 FGD4 FGF21 FGF9 FGR FLG FLVCR2 FMOD FNDC7 FOLR3 FOSL1 FOXC2 FOXO1 FSCN1 FUCA1 FURIN FUT7 FXN FXR1 FYN FZD3 FZD9 G6PC3 GABRA4 GADD45A GALE GALK1 GALK2 GALNT11 GALNT12 GALNT18 GALT GART GBGT1 GBX2 GFRA3 GGPS1 GGTLC1 GID4 GIPR GJA8 GLO1 GLRA1 GM2A GMPR GNAI2 GNAT1 GNRH1 GON4L GPAM GPD2 GPER1 GPR17 GPR78 GPX5 GRB10 GRINA GRK1 GRPR GSK3A GSN GTF2H1 GTF2H3 GTF3A GTF3C3 GUCY2D GUF1 GYG1 GZMA HADH HAX1 HCN2 HECTD1 HERC1 HES1 HGF HIBCH HINT1 HIP1 HK2 HMX1 HOMER3 HOXA11 HP HPSE HSD17B6 HSD3B7 HSP90AA1 HSP90AB1 HSP90B1 HSPA1L HSPA4 HSPD1 HSPE1 HSPH1 HTRA1 ICAM5 ICE2 ICOS ID3 IFI27 IFNGR2 IFNK IFT57 IGF1R IKBKG IL10RA IL13RA1 IL17RA IL18R1 IL1R1 IL1R2 IL24 IL7 IL7R INHBA INHBB INPP5A INPP5J INSIG1 INSL3 INSR IPO9 IQCB1 IQCC IQGAP3 IRAK1BP1 IRF5 IRS2 ISCA2 ITM2A ITPKB JAK1 JDP2 JMJD8 KANK2 KCNA3 KCNE1 KCNE2 KCNH1 KCNK3 KCNMA1 KCNQ2 KCTD11 KCTD5 KDM4C KIAA0319 KIF11 KIF18A KIF1C KIF20B KIF26A KIFC3 KLF1 KLF12 KLHDC8A KLHL20 KLHL22 KLHL3 KLRB1 KLRG1 KMO KMT2A KNTC1 KPNA3 KREMEN1 KRT33A L3HYPDH LANCL1 LCN2 LDHB LEMD2 LGALS1 LIMK1 LIPT1 LMAN1 LMO2 LMTK1 LMX1B LNPEP LOXHD1 LOXL3 LPAR1 LRFN1 LRP1 LRPPRC LSG1 LTB LTB4R LTBR LTF LYAR LYRM7 MACROD2 MAD2L1 MAF MAFG MAGOHB MAML1 MAML3 MAOA MAP1S MAP3K15 MAPK14 MAPK3 MARK2 MBNL2 MCM8 MDN1 MED1 MEF2D MEFV MEGF8 MEST METAP2 METTL3 MGA MGST1 MICAL2 MIIP MLH1 MLKL MLLT3 MLXIPL MMP24 MMP8 MMP9 MOCS1 MORF4L2 MPHOSPH9 MPO MPP1 MPST MRC2 MROH7 MRPL48 MRPS14 MRPS28 MS4A1 MSH2 MSRA MSRB2 MSRB3 MTERF4 MTG1 MTPAP MYC MYCBP2 MYL9 MYO10 MYO5B MYO9A NAA25 NAA35 NAB2 NANOS3 NAP1L4 NARF NASP NATD1 NBAS NCALD NDST3 NDUFAF4 NDUFAF5 NDUFS4 NEK1 NELL2 NFAM1 NFIA NFIX NGDN NIF3L1 NINJ2 NIPAL3 NME7 NOD2 NOG NOL3 NOL9 NOTCH3 NPAT NPRL3 NR1D2 NRG1 NRGN NSUN7 NT5E NTSR1 NTSR2 NUCKS1 NUFIP1 NUMA1 NUP205 NUP88 NXPH4 OFD1 OLFM4 ORC5 OSBPL3 OXER1 PADI4 PAEP PAICS PAK1IP1 PARP15 PCBD2 PCBP3 PCDH9 PCDHA10 PCDHB3 PCNP PCSK1N PCSK7 PDCD11 PDCD2 PDE4D PDGFC PDIA4 PDK4 PDLIM7 PDXDC1 PERM1 PES1 PEX11A PEX11G PGD PHACTR2 PHC1 PHRF1 PIBF1 PICK1 PIGL PIGW PIK3C2A PIK3R1 PIK3R2 PIWIL4 PKDCC PKP2 PLA2G7 PLCG1 PLD1 PLD2 PLIN3 PLOD2 PLTP PLXDC2 PMPCB PNMA2 PNPLA2 POGK POLQ POLR3K POMC POP5 PORCN POU1F1 POU3F3 PPARGC1A PPM1K PPOX PPP1CC PPP1R17 PPP1R2 PPP2R5B PPP2R5C PPP3CC PRCP PREP PRIM1 PRKAB2 PRKACA PRKACB PRKCQ PRMT2 PROC PRR16 PRR3 PRRG4 PRSS3 PRX PSMB7 PSMC2 PSMD10 PTCD2 PTCRA PTH2R PTK2B PTPN4 PTPRF PTPRK PTS PTX3 PVALB PWP1 PWWP2B PYGL PZP QDPR QRSL1 R3HDML RAB27A RAB3A RABEP1 RABGAP1L RABL3 RAD23A RAD51D RANBP17 RASA3 RASGEF1B RASGRP3 RAX RBBP4 RBL2 RBM20 RBM6 RCAN3 RCOR1 REPS1 REPS2 RETN RFC5 RHD RHOH RIC3 RMND1 RNASE1 RNASE4 RNASEH2B RNF125 RNF135 RNF168 ROM1 RPF2 RPL15 RPL27 RPL30 RPL34 RPL35 RPL36A RPL3L RPL8 RPL9 RPLP0 RPS17 RPS23 RPS27L RPS7 RRAS2 RRM1 RSL24D1 RSPH9 RTN4IP1 RTTN RXRA S100A12 S100A9 S100B S1PR1 S1PR3 SACK1G SALL4 SAMD12 SAMD3 SARDH SATB1 SC5D SCAF4 SCAI SCFD1 SEC31B SEC61B SEMA4A SEMA6B SERINC2 SERPINA1 SERPING1 SETDB2 SF1 SFXN2 SGCE SH2D1A SH3PXD2B SHKBP1 SHOX2 SIAH2 SIPA1L2 SIRAL2 SIRPA SIRPB1 SIRPG SIRT3 SIX2 SLAMF6 SLC10A1 SLC11A1 SLC11A2 SLC1A5 SLC1A7 SLC22A4 SLC24A4 SLC25A16 SLC25A26 SLC25A28 SLC2A1 SLC34A1 SLC35D1 SLC35F2 SLC37A2 SLC38A1 SLC38A3 SLC44A1 SLC4A1 SLC5A3 SLC6A11 SLC7A4 SLC7A6OS SLC7A7 SLC8A1 SLIT1 SLPI SMARCD3 SMARCE1 SMC5 SMG6 SMYD2 SNRPD1 SOCS1 SOCS3 SORT1 SOS1 SOX10 SOX4 SPEF2 SPHK1 SPINK2 SPINT2 SPRED2 SPTB SPTBN1 SPTBN2 SRR SRSF3 SRSF5 SRSF7 SSB SSBP1 ST3GAL2 ST3GAL5 ST3GAL6 STAP1 STARD7 STARD8 STAT2 STIL STIP1 STK32C STRBP STS STX10 STX17 SUGP2 SUOX SUPT3H SVIL SVIP SYNE2 SYNGR1 TAGAP TAOK2 TBCE TBKBP1 TBL1Y TBP TBX22 TBXAS1 TCEAL1 TCERG1 TCF4 TCN1 TCN2 TDP1 TDRD9 TEFM TESC TFAP2D TFEB TGDS TGFBR3 TGIF1 TGM2 TGS1 THADA THEM4 THOC1 THUMPD3 TIGIT TIMM21 TIMP2 TK2 TKTL1 TLR2 TLX2 TMEM127 TMEM161B TMEM18 TMEM218 TMEM237 TMEM38B TMEM92 TMEM97 TNFRSF11A TNFRSF17 TNFRSF1A TNFSF13 TNFSF14 TNNI1 TNNT1 TOLLIP TOR4A TP53BP2 TP53I3 TP53RK TPGS2 TPSD1 TPST1 TRAT1 TRIB2 TRIM23 TRIM32 TRIM71 TRIP11 TRMT5 TRNT1 TRPM2 TRPM4 TRPM7 TRPV2 TRRAP TSHB TSHZ3 TSLIG2 TSLIG3A TSPAN1 TTN TUBD1 TUBE1 TUBGCP5 TWF1 TXNDC9 UCN UGT1A1 ULK4 UMODL1 UPB1 UQCRC2 USB1 USP14 USP28 USP31 USP53 USPL1 UTRN UTS2 VCAN VDR VEGFC VRTN VSIG1 VWA7 WDR36 WDR77 WIPI1 XPO1 XYLT1 YARS2 YLPM1 YME1L1 ZBTB20 ZBTB24 ZBTB40 ZCCHC7 ZDHHC19 ZGRF1 ZHX2 ZKSCAN8 ZNF141 ZNF195 ZNF205 ZNF22 ZNF274 ZNF277 ZNF302 ZNF319 ZNF350 ZNF503 ZNF513 ZNF569 ZNF589 ZNF615 ZNF644 ZNF646 ZNF669 ZNF687 ZNF783 ZNF814 ZNHIT3

Column: ao6c04956_si_002.xlsx-Table_S2-Unnamed_4
Genes (440): ABCA2 ACBD6 ACSL4 ACTL6B ACTN1 ADARB1 ADAT3 ADCY5 ADGRL1 AFF2 AFG2A AFG2B AGO1 ALG1 ALG11 ALG12 ALG14 ALG3 ALG6 ALKBH8 ANK3 AP2M1 APC2 ARHGEF2 ARX ASCC3 ASH1L ATP2B1 ATP6AP2 ATP6V0A1 ATP9A AUTS2 B4GALT1 BCL11B BPTF BRAT1 BRPF1 BRWD3 CABP4 CACNA1B CACNA1C CACNA1I CACNG2 CAMK2A CAMK2B CAMK2G CAPRIN1 CASP2 CBL CC2D1A CCNK CCT3 CD74 CDH15 CDH2 CDH3 CDK13 CDK8 CERT1 CHAMP1 CHD8 CHKA CIC CIITA CLCN3 CLTC CNKSR2 CNOT3 COG1 COG2 COG3 COG4 COG5 COG6 COG7 COG8 COL7A1 COMT CPSF3 CRADD CRBN CRY1 CTCF CTNNB1 CUL3 CUL4B DDOST DDX3X DDX6 DEAF1 DHDDS DHPS DHRSX DHX30 DHX37 DIP2B DLG3 DLL1 DOCK3 DOLK DPAGT1 DPM1 DPM2 DPP6 DRD4 DRD5 DYNC1I2 DYRK1A EDC3 EDEM3 EEF1A2 EEF1D EIF3F EIF4A2 EPB41L1 ESAM EXOC2 EXOC7 EXOC8 FAM177A1 FAM50A FAR1 FBXO11 FBXO31 FCSK FGF13 FGF2 FILIP1 FLI1 FLVCR1 FMN2 FOXP2 FRA10AC1 FRMPD4 FTSJ1 FZD6 GABBR1 GABBR2 GALNT2 GDI1 GEMIN4 GEMIN5 GET4 GFI1B GGCX GLRA2 GNAI1 GNAO1 GNB1 GNB2 GP1BB GPT2 GRIA2 GRIA3 GRIA4 GRIK2 GRIN1 GRIN2A GRIN2B GRM7 GTPBP1 H3C11 HECTD4 HERC2 HIVEP2 HLA-A HLA-B HLA-C HLA-DMA HLA-DMB HLA-DOB HLA-DPA1 HLA-DQA1 HLA-DQA2 HLA-DQB2 HLA-DRA HLA-DRB1 HLA-DRB5 HLA-E HLA-F HNMT HNRNPC HNRNPH2 HNRNPR HPDL HTR2A HTT HUWE1 IL1RAPL1 IMPA1 INTS1 INTS8 IQSEC1 IRF2BPL ITGB3 KAT5 KCNN2 KCNQ5 KDM4B KDM5B KDM5C KIF4A KLHL15 KMT2B KMT5B KPTN KRAS LGI3 LINGO1 LINS1 LMAN2L LNPK MADD MAGT1 MAN2B2 MAN2C1 MAPK8IP3 MBD5 MBOAT7 MECP2 MED13 MED23 MED27 MEF2C METTL23 MFSD2A MFSD8 MGAT2 MOGS MPDU1 MPI MRE11 MTHFS MTSS2 MVP MYT1L NAA15 NAA20 NACC1 NARS1 NBEA NCDN NEMF NEUROG1 NEXMIF NGLY1 NKAP NLGN4X NMNAT1 NOVA2 NR4A2 NSRP1 NSUN2 NUS1 OGT OPHN1 OTUD6B OTUD7A P2RY12 PAF1 PAK1 PAK3 PCDHGC4 PCNA PDE2A PDZD8 PEX1 PEX10 PEX11B PEX12 PEX13 PEX14 PEX16 PEX19 PEX2 PEX26 PEX5 PEX6 PEX7 PGAP1 PHF21A PHF8 PI4K2A PIDD1 PIGA PIGG PIGK PLAA PLCD1 PMM2 POLA1 POLR2A PPFIBP1 PPP1CB PPP1R21 PRKACG PRMT9 PRSS12 PRUNE1 PSMB1 PTPN23 PTRHD1 PUM1 PURA PUS3 PUS7 RAB11B RAB39B RAC1 RAC3 RALGAPA1 RASGRP2 RBMX RERE RFT1 RIMS2 RPL10 RPS6KA3 RSRC1 RUNX1 RUSC2 SARS1 SCAPER SCN9A SEL1L SET SETBP1 SETD1A SETD1B SETD2 SETD5 SHQ1 SLC17A5 SLC35A1 SLC35C1 SLC37A4 SLC39A8 SLC45A1 SLC4A10 SLC60A2 SLC68A1 SLC6A17 SLC6A19 SLC6A4 SLC9A6 SLC9A7 SLFN14 SLITRK2 SMG9 SMPD4 SMS SNAPC4 SNF8 SNIP1 SOX11 SOX3 SPTBN4 SRD5A3 SRPK3 SRSF1 SSR4 ST3GAL3 STAG1 STEEP1 STT3A STT3B STX5 SVBP SYN1 SYNGAP1 TAF1 TAF13 TAF2 TAF4 TAF8 TANC2 TBC1D2B TBL1XR1 TBR1 TBXA2R TCP1 TECR TFE3 THOC2 THUMPD1 TIAM1 TLK2 TMEM147 TMEM165 TMEM222 TMEM94 TMX2 TNPO2 TNR TPH2 TRAPPC10 TRAPPC4 TRAPPC6B TRAPPC9 TRIO TRIP12 TRMT1 TRPM3 TSPAN7 TTI1 TTI2 TUSC3 UBAP2L UBE2A UBE3C UBE4A UFC1 UPF3B USP27X USP9X VAMP2 VARS1 VARS2 VMA12 VPS50 WARS1 WASF1 WASHC4 WBP4 WDR11 WDR45B WIPI2 XBP1 YBX1 ZBTB11 ZBTB18 ZC3H14 ZDHHC9 ZFX ZMIZ1 ZMYM3 ZNF142 ZNF292 ZNF668 ZSWIM6

Column: ao6c04956_si_002.xlsx-Table_S2-Unnamed_6
Genes (52): ALG2 ALG8 ALG9 CAMLG CASK CEP104 CSTF2 DHX9 DLG4 DPH5 ELP2 EPHB2 FKBP5 FOXP1 FUT8 GP6 GRIA1 HDAC4 HECW2 HK1 HLA-DPB1 HLA-DQB1 IQSEC2 ITGA2B METTL5 MID2 MIP NAE1 NDST1 NFASC NONO NRCAM NSUN6 NTNG2 PEX3 PGM1 PGM2L1 PLAU RAD50 RFX7 RORA SHMT2 SLC35A2 SPN SRRM2 SUPT16H SYP TNIK TPR WARS2 ZMYND11 ZNF711

Column: ao6c04956_si_002.xlsx-Table_S5-Table_S5_WGCNA_module_gene_membership
Genes (990): AARS1 ABCF1 ABCF2 ABO ACLY ACSL5 ACTA2 ACTB ACTG1 ACTL6A ACTN1 ACTR3 ADGRF5 AEBP1 AGR3 AGT AHCYL2 AHSA1 AIMP2 AK3 AKIRIN1 AKIRIN2 ALAS1 ALDH1A1 ALDH1B1 ALDH2 ALDH3B1 ALDOA ALG3 ALOX15B ALPL ALYREF AMIGO2 ANGPTL2 ANKH ANLN ANP32B ANPEP ANTXR1 ANXA11 AP2M1 APOD AQP1 AQP3 AQP5 ARF3 ARF6 ARL4C ARL6IP1 ARRDC3 ARSD ASAH1 ASF1B ASPH ASPN ATIC ATP11A ATP13A4 ATP1A1 ATP1B3 ATP2C1 ATP5F1B ATP6V1A ATXN7L3B AURKA AURKB AXL B3GNT2 B3GNT8 B4GALT1 B4GALT5 BASP1 BAZ1B BCAT1 BCL2L1 BGN BIRC5 BMP1 BOK BTG2 BZW2 C11orf96 C16orf89 C1orf116 C1orf198 C2 C4BPA C9orf152 CA9 CACNA2D2 CADPS2 CALD1 CALU CAMK1D CAMK2N1 CAPZB CAT CAVIN1 CAVIN3 CBX1 CBX3 CCDC80 CCDC86 CCL21 CCL22 CCN1 CCN2 CCNA2 CCNB1 CCNB2 CCND3 CCNJL CCT5 CCT6A CCT7 CCT8 CD248 CD276 CD81 CD99 CDA CDC20 CDC25B CDC42EP1 CDC42EP2 CDCA8 CDCP1 CDH11 CDH3 CDK1 CDKN1A CEACAM6 CELF2 CEMIP CENPW CEP55 CERCAM CFH CFI CHCHD2 CHLSN CHPF CHSY1 CISH CIT CIZ1 CKAP4 CKAP5 CLDN1 CLEC11A CLIC3 CLIC6 CLPTM1L CLU CMAS CMTM3 CNN2 CNN3 COASY COL10A1 COL11A1 COL12A1 COL15A1 COL16A1 COL17A1 COL18A1 COL1A1 COL1A2 COL3A1 COL4A1 COL4A2 COL5A1 COL5A2 COL6A1 COL6A2 COL6A3 COL8A1 COL8A2 COLGALT1 COMP COPB2 COPS7A COPZ2 CPQ CPXM1 CRISPLD2 CRKL CS CSE1L CSNK2A1 CSRNP1 CSRP1 CST3 CTHRC1 CTNNAL1 CTSE CTSH CTSK CTSO CUL1 CXCL12 CXCL16 CXXC5 CYBRD1 CYCS CYP4B1 DAP DARS1 DAXX DBN1 DCAF12 DCBLD2 DCN DDAH1 DDB1 DDIT3 DDX1 DDX21 DDX23 DDX27 DDX39A DDX54 DDX56 DEGS1 DEK DENR DEPTOR DERA DHCR24 DHCR7 DKC1 DKK3 DLC1 DLST DMBT1 DNAJA1 DNAJB11 DOK4 DPP3 DPP4 DPT DPYSL2 DPYSL3 DRAM1 DSP DUSP1 DUSP3 DUSP5 DVL3 E2F1 ECHDC1 ECT2 EDIL3 EDN1 EDNRA EFEMP2 EFNB2 EFS EGFL6 EGFR EGR1 EHD2 EI24 EIF1 EIF2AK1 EIF2S2 EIF3B EIF3J EIF4A3 EIF4G1 EIF4H EIF5B ELK3 ELN ELOVL5 EMILIN1 EMP1 EMP3 ENG ENO1 ENO2 EPDR1 ERAL1 ERO1A ESAM ESM1 EVA1A EXT2 EZR F2R FADS2 FAM174A FAM20A FAM20C FAM3C FARSA FARSB FBLIM1 FBLN1 FBLN2 FBLN5 FBN1 FBXO32 FBXW4 FCGRT FEN1 FHL2 FHL3 FILIP1L FKBP10 FKBP4 FKBP5 FKBP9 FLNA FLOT2 FLRT3 FMO5 FMOD FN1 FOLR1 FOS FOXA1 FOXA2 FOXM1 FOXQ1 FRZB FSCN1 FSTL1 FSTL3 FUCA2 FUT3 FZD1 GADD45A GALNT10 GANAB GAPDH GARS1 GAS6 GASK1B GCLC GCN1 GDE1 GEM GGCT GGCX GGH GGTLC1 GIT1 GJA1 GJA5 GJB2 GLIS2 GNA12 GNA15 GNPNAT1 GOLPH3 GOT2 GPC1 GPC3 GPD1L GPI GPR68 GPRC5C GPX8 GSN GSS GSTA4 GTF3C6 GUCD1 H2AX H2AZ1 H2AZ2 H3-3B HACD2 HADHA HADHB HAS3 HDAC1 HEG1 HIBADH HMCES HMGA1 HMGB2 HMGCS1 HMGN1 HNRNPA0 HNRNPA2B1 HNRNPA3 HNRNPAB HNRNPD HNRNPF HNRNPH3 HNRNPK HNRNPL HNRNPM HPGD HSD17B11 HSD17B4 HSDL2 HSP90AB1 HSP90B1 HSPA1A HSPA1B HSPD1 HSPG2 HSPH1 HTRA1 HTRA3 IARS1 ID3 IER5 IGFBP3 IGFBP4 IGFBP5 IGFBP7 IL1R1 IL6R IMMT INAFM2 INHBA INSIG1 INTS1 IPO5 IRAK1 ISCU ISLR ISOC1 ITGA5 ITGA6 ITGB1 ITGB5 ITGB6 ITM2B IVD JAG1 JPT1 JUP KARS1 KCNK5 KCNN4 KCNQ1 KCTD3 KCTD5 KDELR2 KHDRBS1 KHSRP KIF1C KIF22 KIF2C KIF3B KIFC1 KIRREL1 KLF2 KLF9 KLHDC8B KPNA2 KPNB1 KRT17 KRT80 LAMA4 LAMB1 LAMB3 LAMC2 LBH LDHB LMBRD1 LMNB1 LMNB2 LMO3 LOX LOXL1 LOXL2 LPL LRP1 LRPPRC LRRC42 LRRC59 LSM14A LTA4H LTBP1 LTBP2 LTBR LUM M6PR MACROH2A2 MAGEF1 MAGOH MALL MANEAL MAOA MAP2K1 MAP4 MAP4K4 MAP7D1 MAPRE1 MARCHF6 MARCKS MARCKSL1 MARS1 MARVELD1 MCAM MCCC1 MCM2 MCM3 MCM4 MCM6 MDFI MED10 MEPCE MEST MET METAP2 MEX3D MFAP2 MFGE8 MFSD2A MGLL MGP MICAL2 MID1IP1 MKRN1 MLF2 MMD MMP11 MMP14 MMP2 MOXD1 MPZL2 MRC2 MRPL3 MRPL36 MRPL37 MRPL45 MRPL47 MRPL51 MSLN MSN MTA2 MTHFD2 MTPN MUC1 MVP MXRA5 MXRA7 MXRA8 MYADM MYBL2 MYC MYH11 MYH9 MYL9 NAA50 NAP1L1 NAP1L4 NAPSA NARS1 NASP NBL1 NCAPD2 NCAPH2 NCBP2 NCBP2AS2 NCK2 NDN NDNF NDRG1 NDUFS6 NEDD9 NEURL1B NFIX NID1 NIFK NINJ2 NIPSNAP1 NIPSNAP2 NMT1 NOC2L NOL6 NONO NOP56 NOP58 NPC2 NR4A1 NRBP1 NRDC NRGN NRP2 NSUN2 NT5C3B NT5E NUCLEOLIN NUP210 NUSAP1 NXN OGDH OLFM2 OLFML2B ORMDL3 OSMR P3H3 P3H4 P4HA1 P4HA2 PA2G4 PAICS PAIP1 PAK2 PALLD PAM PARL PARM1 PARVA PATL1 PBXIP1 PCGF2 PCNA PCOLCE PDCD6 PDGFB PDGFC PDGFRB PDGFRL PDIA4 PDK4 PDLIM4 PDLIM7 PDPN PEBP4 PEG10 PER1 PERP PES1 PFKP PFN2 PGAM1 PGAM5 PGC PGK1 PHB2 PHC2 PHLDA3 PHYHD1 PIGR PKM PLAT PLAU PLAUR PLD3 PLIN2 PLOD1 PLOD2 PLVAP PMEPA1 PMP22 PNMA1 PODN PODXL POGLUT3 POLD2 POLDIP2 POLR2C POLR2H POSTN PPIA PPIC PPIF PPM1G PPP1CC PPP1R18 PPP1R1B PPP2R5A PPP2R5D PRELP PRKAA1 PRKDC PRPF19 PRPS2 PRR15L PRRC2A PRRX1 PRSS23 PSAT1 PSMB2 PSMB3 PSMC5 PSMD1 PSMD11 PSMD2 PSMD3 PSMD7 PSME3 PSMG3 PTBP1 PTGES3 PTGFRN PTMA PTMS PTTG1 PUM3 PXDN PYGL RAB10 RAB15 RAB27A RAB31 RAB34 RAB5C RAB6A RAB7A RAB7B RAC1 RACGAP1 RAD21 RAD23B RAI14 RALA RALB RANBP1 RANGAP1 RAP1GAP RARG RARRES2 RBBP4 RBM38 RBMX RBPMS RCC1 RCC2 RCN1 RCN3 RDH11 REEP5 RETREG3 RETSAT RFTN1 RGS16 RHNO1 RHOBTB2 RIN2 RNASE1 RNASEH2A RND3 RNF145 RNF26 ROS1 RPS6KA2 RRM1 RRM2 RSU1 RTN3 S100A2 SACK1A SAE1 SBK1 SCD SCGB3A2 SCNN1B SCP2 SCRN1 SDC1 SDC2 SDC4 SDHA SEC61A1 SEC61G SELENBP1 SEMA3C SEPTIN2 SEPTIN7 SERBP1 SERINC3 SERPINE1 SERPINF1 SERPINH1 SET SF3B2 SFRP2 SFRP4 SFTPA1 SFTPA2 SFTPB SFTPD SH3BGRL3 SH3GL1 SH3PXD2A SH3PXD2B SINHCAF SKA2 SLBP SLC12A7 SLC16A3 SLC20A1 SLC22A3 SLC22A31 SLC26A9 SLC2A1 SLC2A3 SLC34A2 SLC35F2 SLC35F6 SLC38A1 SLC38A2 SLC3A2 SLC44A4 SLC60A1 SLC6A8 SLC7A5 SMARCB1 SMC3 SMIM14 SMIM3 SMOC2 SMS SND1 SNRPD3 SNW1 SNX12 SNX9 SOD3 SOX2 SOX4 SPARC SPATS2L SPON1 SPON2 SPP1 SPSB1 SRM SRP54 SRP72 SRPX2 SRSF1 SRSF2 SRSF9 SSB SSRP1 ST14 ST3GAL5 ST6GALNAC1 ST6GALNAC6 STARD7 STAU1 STEAP4 STING1 STIP1 STMN1 STMN3 STOM STRAP STT3A STXBP1 SULF1 SULF2 SUMF2 SUSD2 SYNPO SYPL1 TAGLN TARS1 TAX1BP1 TBC1D2 TCEA3 TCF3 TCP1 TCTA TCTN3 TERF2IP TFG TFRC TGFBI THBS1 THBS2 THY1 TIMCC TIMP1 TIMP2 TINAGL1 TK1 TLCD1 TLN1 TLR2 TM9SF4 TMED4 TMEM119 TMEM125 TMEM132A TMEM150A TMEM185B TMEM243 TMEM37 TMEM63B TMEM87A TMEM98 TMPO TMPRSS2 TMX1 TNC TNFAIP1 TNFRSF1A TNFSF13 TNS2 TOMM34 TOMM70 TOP2A TPBG TPI1 TPM1 TPM2 TPM4 TPRG1L TPST1 TPX2 TRAF4 TRAM2 TRIB2 TSC22D3 TSN TSPAN1 TSPAN3 TSPAN9 TSPYL5 TSR2 TTLL12 TTYH3 TUBA1B TUBA1C TUBB TUBB6 TUBG1 TUSC3 TXNDC11 TXNRD1 TYMS UBAP1 UBE2C UBE2E3 UBE2H UBE2L3 UBE2R2 UBE2T UBTD1 UBTD2 UCHL1 UNC5B UNG UPP1 USP5 UTP18 VAMP2 VARS1 VASN VAT1 VCAM1 VCAN VCL VCP VIM VPS25 VPS26A VSIG2 WASL WBP11 WBP1L WDR43 WDR45B WDR46 WRNIP1 WSB2 XPOT XRCC5 XRN2 YBX1 YBX3 YDJC YKT6 YWHAB YWHAG ZBTB4 ZC3H15 ZDHHC4 ZDHHC9 ZFAND5 ZFP36 ZMIZ2 ZMPSTE24 ZNF146 ZNF185 ZNF622 ZWINT ZYX

Column: ao6c04956_si_002.xlsx-Table_S5-Unnamed_2
Genes (971): A2M AAR2 AATF ABCE1 ABCG1 ABHD17C ABI3 ACAA2 ACADSB ACKR1 ACOT7 ACP2 ACP5 ADA2 ADAM8 ADAMTS1 ADGRE5 ADH1B ADIPOR2 ADPGK AGER AIF1 AIFM1 AK1 AK4 AKAP13 ALDH18A1 ALDH3A2 ALDH7A1 ALOX5 ALOX5AP ANKRD22 ANOS1 ANP32A ANXA1 ANXA5 ANXA6 AOC3 AP1B1 AP1M2 APEX2 APOBEC3C APOC1 APOE APOL1 APOL2 APOL3 APOL6 AQP4 AREG ARF4 ARHGAP18 ARHGAP30 ARHGAP4 ARHGDIB ARID5A ARL4A ARL6IP5 ARPC2 ARRB2 ARSL ASAP1 ASRGL1 ATAD1 ATAD2 ATL2 ATOH8 ATP13A3 ATP1B1 ATP2C2 ATP6V0D1 ATP6V1B2 ATP8B1 ATXN7L3 B2M BAG1 BAHD1 BAIAP2 BATF2 BCL2A1 BHLHE41 BIRC3 BLCAP BMAL2 BMP2 BORCS7 BRAT1 BRIX1 BST2 BTBD9 BTN3A1 BTN3A2 BTN3A3 BUB3 C1QA C1QB C1QC C1R C1S C1orf162 C1orf210 C3 C3AR1 C5AR1 C5orf22 C7 CAD CALHM6 CAP1 CAPG CAPN5 CARD11 CASC3 CASP1 CASP4 CASP7 CAV1 CAVIN2 CCAR1 CCDC43 CCDC69 CCDC71L CCL13 CCL18 CCL19 CCL2 CCL3 CCL4 CCL5 CCM2 CCR1 CD14 CD163 CD2 CD300A CD37 CD3D CD3E CD4 CD40 CD44 CD48 CD52 CD53 CD55 CD74 CD83 CD86 CD8A CD93 CDC6 CDCA4 CDCA5 CDH5 CDK2 CDKN1B CDKN3 CDT1 CEBPZ CENPF CENPU CFB CFD CH25H CHCHD3 CHI3L2 CHIT1 CHMP1B CHP1 CHRDL1 CHST11 CHURC1 CIAO1 CISD3 CLDN23 CLEC14A CLEC2B CLEC3B CLEC7A CLIC2 CMTM7 CNOT11 CNP COL14A1 COLEC12 COPG2 CORO1A CORO1C COTL1 COX15 CPA3 CPE CPSF3 CPVL CRCP CREBL2 CRLF1 CRTAP CRY2 CRYM CSF1 CSF1R CSF2RA CSK CST7 CSTF2 CTDSPL CTNNBL1 CTSB CTSC CTSD CTSS CTSW CTSZ CXADR CXCL10 CXCL13 CXCL9 CXCR4 CYB561 CYB5D2 CYBB CYFIP2 CYP1B1 CYP27A1 CYTH1 CYTIP DAB2 DARS2 DBNDD1 DBNL DCAKD DDX18 DDX50 DDX60 DEF6 DELE1 DEPP1 DHX32 DLAT DLD DLGAP5 DNAJC10 DNAJC12 DNASE2 DNMT1 DOK2 DPH2 DROSHA DSN1 DTX3L DUSP14 DUSP4 DYNC1I2 EFEMP1 EFHD2 EFNB1 EFTUD2 EHD1 EHD4 EIF2AK2 EIF2B1 EIF2S1 ELAPOR1 EMP2 ENPP2 ENPP5 ENTPD3 EPAS1 EPCAM EPHX3 EPSTI1 ERAP2 ERGIC2 ERLIN1 ERMP1 ESYT1 ETS1 ETS2 ETV4 EVA1C EVI2A EVI2B EVL EXOSC10 F13A1 FAAH2 FADS1 FAM174B FAM177A1 FAM220A FAS FASN FASTKD4 FBP1 FCER1G FCGBP FCGR2A FCGR3A FCMR FDCSP FERMT3 FGFRL1 FGL2 FGR FMNL1 FMO2 FN3K FNBP1 FOLR2 FOSB FOSL1 FPR1 FPR3 FRAT2 FTSJ3 FUCA1 FXR2 FYB1 FYN G0S2 GADD45B GALNT11 GART GBP1 GBP2 GBP3 GBP4 GCA GGT5 GGT6 GHDC GIMAP2 GIMAP4 GIMAP6 GIMAP7 GJB1 GLE1 GLIPR2 GLRX5 GM2A GMFG GMIP GMNN GNAI2 GNL2 GOLM1 GORASP2 GPNMB GPR137B GPR183 GPSM3 GPT2 GRB10 GRB2 GRHL2 GRK6 GRN GTF3C2 GTF3C5 GZMA GZMB H1-0 H2BC5 H4C8 HABP2 HAPLN3 HAVCR2 HBA2 HBB HBEGF HCK HCLS1 HCST HELZ2 HERPUD2 HES1 HES6 HEXB HFE HID1 HJURP HK3 HLA-A HLA-B HLA-C HLA-DMA HLA-DMB HLA-DOA HLA-DPA1 HLA-DPB1 HLA-DQA1 HLA-DQA2 HLA-DQB1 HLA-DQB2 HLA-DRA HLA-DRB1 HLA-DRB5 HLA-E HLA-F HLTF HMGB3 HMOX1 HNF1B HPS1 HSD17B6 HSH2D HSPA5 HSPB8 ICA1 ID1 ID4 IDO1 IER3 IFI16 IFI27 IFI35 IFI44 IFI6 IFIH1 IFIT1 IFIT2 IFIT3 IFIT5 IGF2BP2 IGFBP2 IGSF6 IL10RA IL17RE IL18 IL1RN IL27RA IL2RB IL2RG IL32 IL33 IL4I1 IL7R IMP4 IMPA2 INMT INTS15 IQANK1 IQCB1 IQGAP3 IRF1 IRF2 IRF6 IRF7 IRF8 IRS2 ISG15 ITGAL ITGAM ITGAX ITGB2 ITM2A JPT2 KANK2 KBTBD2 KCNJ15 KCNK1 KCNS3 KDF1 KDM1A KIAA0040 KIAA0930 KIF11 KIF20A KIF4A KIT KLF5 KLF6 KPNA4 KRT15 LAD1 LAMP3 LANCL1 LAP3 LAPTM5 LARGE2 LCP1 LCP2 LGALS9 LGMN LHFPL2 LHFPL6 LILRB4 LIMD2 LIMK1 LIPA LITAF LMAN2L LPAR1 LPXN LRFN4 LRP11 LRP5 LRRC32 LRRC61 LSG1 LSM5 LSP1 LST1 LTB LTBP4 LTV1 LXN LY6E LY86 LYN LYZ MACROH2A1 MAF MAFB MAGED1 MAN1A1 MAN2B1 MAP7 MAPK6 MAPKAPK3 MARCHF5 MARCO MARVELD2 MAST2 MAX MAZ MBD4 MCM5 MCMBP MCU MDFIC MED24 MELK METAP1 METRNL MEX3A MFAP1 MFAP4 MFSD1 MFSD12 MGAT1 MGAT4B MGME1 MICALL2 MICU1 MIMS2 MIS18A MISP MKI67 MMP12 MMP7 MMP9 MMUT MNDA MOB3A MOV10 MPEG1 MPP7 MR1 MRC1 MRM2 MRPL32 MRPS9 MS4A4A MS4A6A MS4A7 MSH2 MSL1 MSR1 MTARC2 MTIF2 MTMR12 MX1 MXI1 MYD88 MYH10 MYO10 MYO9B NAGA NCAPH NCEH1 NCF2 NCF4 NCK1 NCKAP1L NDC1 NDRG2 NDRG3 NECAP1 NECAP2 NECTIN1 NEDD4L NEK2 NFKB2 NFKBIE NFYA NHSL3 NINJ1 NKG7 NKIRAS2 NMI NNT NOL11 NOP2 NR2F6 NRM NSF NSFL1C NT5C3A NTN4 NUB1 NUCB2 NUDT1 NUDT16 NUP153 NUP205 NUP85 OAS1 OAS2 OAS3 OAT OBSL1 OCLN ODC1 OGFR OLR1 OPTN OR2I1 OSCAR OSTF1 OXCT1 PACSIN3 PAFAH1B2 PANX1 PANX2 PAPSS1 PAQR4 PARP12 PARP14 PARP3 PARP9 PATZ1 PC PCED1B PCLAF PDCL3 PDIA3 PEA15 PECAM1 PGM2 PGRMC2 PHGDH PID1 PIGS PIGT PIK3AP1 PIK3IP1 PILRA PIM1 PIM3 PLA2G4A PLA2G7 PLEK PLEKHB1 PLEKHO1 PLEKHO2 PLK1 PLPP3 PLSCR1 PLTP PLXNA2 PML PMM1 PNKD PNMA2 PNPLA6 POFUT1 POLR2B PPM1M PPP1R11 PPP1R3B PRC1 PREX1 PRF1 PRKAB1 PRNP PRR11 PRXL2A PSAP PSIP1 PSMB10 PSMB8 PSMB9 PSMD12 PSMG1 PSPH PTAFR PTGDS PTK2B PTP4A1 PTPN1 PTPN13 PTPN6 PTPRC PTPRE PXMP4 RAB29 RAB35 RAB3D RAB4A RAC2 RALGDS RAMP2 RAMP3 RAP2B RAPGEF1 RARRES1 RASD1 RASSF2 RASSF4 RASSF5 RBBP7 RCAN2 RDH10 RECQL RECQL4 RELA RELB RENBP RFC4 RFX5 RGCC RGL1 RGS1 RGS10 RGS19 RGS5 RHBDF2 RHOA RHOB RHOG RIGI RMI2 RNASE6 RNF213 RPA1 RPE RPIA RPL7L1 RPN2 RPS6KA1 RPS6KA4 RRAD RRP7A RTP4 RUVBL1 S100B S1PR1 SACK1D SACK1H SAMD9L SAMHD1 SAMSN1 SAPCD2 SAR1A SASH3 SCARA3 SCNN1A SCO2 SCTR SDC3 SDCBP SEC14L1 SEC23B SECTM1 SELENOP SELL SELPLG SEMA4A SEMA4B SEPHS1 SEPTIN6 SERPINB9 SERPING1 SF3A3 SFTPC SGK1 SGPP1 SH3BGRL SH3KBP1 SHISA5 SIAE SIAH2 SIPA1 SIRPA SLAMF8 SLC15A2 SLC15A3 SLC27A3 SLC31A1 SLC35B1 SLC39A7 SLC39A8 SLC40A1 SLC41A1 SLC43A3 SLC44A3 SLC46A3 SLC7A1 SLC7A2 SLC7A7 SLC7A8 SLCO2B1 SLFN11 SMAP2 SMARCD1 SMC4 SMPD4 SMPDL3A SMPDL3B SMYD5 SNF8 SNX1 SNX10 SNX2 SNX25 SNX30 SNX4 SNX8 SOAT1 SOCS1 SOCS3 SOD2 SORBS3 SPAG5 SPARCL1 SPDEF SPI1 SPINDOC SPINT1 SPOCK2 SPRY1 SPSB2 SQSTM1 SRGN SRP68 SRSF8 SSBP3 STAB1 STAT1 STAT2 STC1 STK17A SUN1 SYK SYT7 TACC2 TACC3 TAF6 TAP1 TAP2 TAPBP TAPBPL TARDBP TBC1D13 TCF19 TCF7L1 TCIM TCN2 TEAD3 TEF TENT4A TENT5A TESC TFCP2L1 TGFB1 TGFBR2 TGM2 THBD THEMIS2 TIMELESS TIPE2 TLE1 TM7SF2 TMEM109 TMEM140 TMEM163 TMEM184A TMEM204 TMEM250 TMEM254 TMEM43 TMEM51 TMEM69 TMEM92 TMPRSS13 TMT1A TMUB2 TNFAIP2 TNFAIP3 TNFRSF14 TNFRSF1B TNFSF12 TNFSF13B TNIP1 TNNC1 TNPO3 TNS1 TNS3 TOB1 TPP1 TPSAB1 TPSB2 TRAFD1 TREM2 TRIM14 TRIM21 TRIM22 TRIM27 TRIO TRIP13 TRPV2 TSPAN12 TSPAN33 TSPAN4 TWF2 TXNIP TYMP TYROBP UBA7 UBAC1 UBD UBE2D1 UBE2L6 UBE2S UBE3C UBR7 UBXN10 UCK2 UGDH UNC13D USP1 VANGL2 VAPA VAV1 VOPP1 VPS41 VSIG4 VSIR VWA2 VWA5A VWF WARS1 WAS WDR5 WDR77 WIPF1 WIPF2 YARS1 YIPF3 YWHAH ZDHHC16 ZDHHC3 ZFP36L2 ZFR ZNF316 ZNF385A ZNF710 ZNF750 ZNFX1
